Paper: PMC11787193 (part 6 of 11)
Gene lists read by software from the paper's tables and supplementary files (Rummagene). Names were converted to human gene symbols, whatever the organism studied; row order is not kept.

Column: 441_2024_3933_MOESM1_ESM.xlsx-LVSC_RPL30_C1-Genes
Genes (2098): AAK1, ABHD17A, ACADM, ACAP2, ACAT1, ACAT2, ACBD3, ACBD6, ACIN1, ACKR3, ACLY, ACOT13, ACOT9, ACOX1, ACP4, ACSF2, ACSL4, ACTA2, ACTB, ACTG1, ACTG2, ACTN1, ACTN4, ACTR10, ACTR2, ACTR3, ACYP1, ADAM19, ADAM9, ADH5, ADI1, ADM, ADRM1, AEBP1, AEBP2, AFAP1, AFF4, AGTR1, AHR, AHSA1, AIMP1, AIRE, AKAP9, AKR1A1, ALAS1, ALDOA, ALKAL1, ALYREF, AMOTL2, ANAPC13, ANAPC15, ANKFY1, ANKHD1, ANKRD1, ANKRD12, ANKRD13A, ANKRD39, ANO6, ANTKMT, ANTXR1, ANXA1, ANXA2, ANXA4, ANXA5, ANXA6, ANXA7, AOPEP, AP1S1, AP1S2, AP2B1, AP2M1, AP2S1, AP3S1, APBB3, APC, APH1A, APIP, APLP2, APOOL, APP, APPL1, APRT, ARCN1, AREG, ARF1, ARF4, ARF5, ARF6, ARFGAP3, ARFIP1, ARGLU1, ARHGAP1, ARHGAP29, ARHGAP42, ARHGAP5, ARHGDIA, ARHGEF2, ARID1B, ARID4A, ARID4B, ARID5B, ARL1, ARL3, ARL6IP5, ARL8B, ARMC1, ARMC10, ARNT, ARPC1B, ARPC2, ARPC3, ARPC4, ARPC5, ARPC5L, ASCC3, ASH1L, ASNS, ASPDH, ASPH, ASPN, ASRGL1, ATF3, ATF4, ATG3, ATL3, ATP1B1, ATP2B4, ATP5F1A, ATP5F1C, ATP5F1D, ATP5IF1, ATP5MC1, ATP5MC2, ATP5MC3, ATP5ME, ATP5MG, ATP5MK, ATP5PB, ATP5PF, ATP5PO, ATP6AP2, ATP6V0B, ATP6V1E1, ATP6V1F, ATP6V1G1, ATRX, ATXN10, ATXN2, AUP1, AURKAIP1, AXL, B2M, B3GNT2, BACH1, BAD, BAG1, BAZ1A, BBX, BCAP29, BCAS4, BCAT2, BCCIP, BCKDK, BCL10, BCL7C, BCLAF1, BECN1, BET1, BGN, BHLHE40, BICC1, BIRC2, BLTP3B, BLVRB, BNIP3, BNIP3L, BOD1L1, BOK, BPNT2, BPTF, BRD2, BRD4, BRD7, BRD9, BRI3, BRWD1, BST2, BTF3, BTF3L4, BTG3, BUB3, BUD23, BUD31, BZW1, BZW2, C11orf58, C12orf57, C15orf40, C18orf21, C19orf53, C1QBP, C1QTNF1, C1orf122, C1orf198, C1orf21, C1orf53, C21orf91, C5orf15, C5orf24, C6orf62, C9orf78, CACYBP, CALCOCO2, CALD1, CALM1, CALM3, CALR, CALU, CAMK2D, CAMSAP2, CAMTA2, CANX, CAP1, CAPG, CAPN2, CAPNS1, CAPRIN1, CAPZA1, CAPZA2, CAPZB, CARHSP1, CASP3, CASP6, CAST, CAV2, CAVIN1, CAVIN3, CBLB, CBX3, CCAR1, CCDC107, CCDC124, CCDC142, CCDC25, CCDC34, CCDC50, CCDC59, CCDC80, CCDC88A, CCDC9, CCDC90B, CCL2, CCN1, CCN2, CCN3, CCND1, CCND2, CCND3, CCNG1, CCNI, CCNL1, CCNL2, CCNY, CCPG1, CCS, CCSER2, CCT3, CCT4, CCT5, CCT6A, CCT7, CCT8, CD151, CD164, CD2AP, CD44, CD47, CD63, CD79A, CD81, CD9, CDC123, CDC34, CDC37, CDC42, CDC42BPA, CDC42EP3, CDC42EP5, CDC50A, CDC5L, CDH11, CDH2, CDK2AP1, CDK6, CDKN1A, CDV3, CEBPB, CEP170, CERCAM, CERS2, CETN3, CFAP298-TCP10L, CFAP36, CFAP69, CFDP1, CFL1, CFL2, CGGBP1, CHCHD1, CHD1, CHD3, CHD9, CHIC2, CHID1, CHLSN, CHMP2A, CHMP4B, CHRAC1, CHRDL1, CHSY1, CIAO2B, CIB1, CIRSR, CISD2, CISD3, CITED2, CLDN1, CLDND1, CLEC11A, CLEC14A, CLIC4, CLINT1, CLIP1, CLTA, CLTB, CLTC, CLU, CMAS, CMC1, CMPK1, CNBP, CNEP1R1, CNIH1, CNIH4, CNN1, CNN2, CNN3, CNOT7, COL12A1, COL14A1, COL15A1, COL1A1, COL1A2, COL3A1, COL4A2, COL5A1, COL5A2, COL6A1, COL8A1, COMMD2, COMMD4, COPA, COPB1, COPB2, COPG1, COPS2, COPS3, COPS5, COPS6, COPZ2, CORO1B, COX20, COX4I1, COX4I2, COX5A, COX5B, COX6A1, COX7A1, COX7A2, COX7A2L, COX7B, COX7C, COX8A, COXFA4, CPNE1, CPNE3, CREB3, CREB3L1, CREG1, CRIM1, CRK, CRLF1, CRLS1, CRTAP, CRYAB, CS, CSDE1, CSNK1A1, CSNK1D, CSNK2A2, CSRP1, CSRP2, CST3, CSTB, CTBP1, CTDNEP1, CTDSP2, CTNNA1, CTNNB1, CTSA, CTSB, CTSC, CTSD, CTSF, CTSH, CTSV, CTTN, CUEDC2, CUL1, CUL3, CUTA, CUX1, CWC15, CXCL2, CXXC5, CYB5A, CYBA, CYBRD1, CYC1, CYCS, CYP1B1, CYP20A1, CYP51A1, CYTH2, CZIB, DAB2, DAG1, DARS1, DAZAP1, DBI, DBN1, DBNDD2, DCAF7, DCBLD2, DCN, DCTN2, DCTN3, DCTN6, DCUN1D5, DCXR, DDAH1, DDAH2, DDIT4, DDOST, DDRGK1, DDX17, DDX21, DDX24, DDX3X, DDX46, DDX5, DDX6, DEAF1, DEGS1, DEK, DENND2B, DENND2C, DENR, DERL1, DERL2, DES, DHDH, DHX36, DHX9, DIABLO, DIAPH2, DKK3, DLD, DLGAP4, DNAJA1, DNAJA2, DNAJB4, DNAJB6, DNAJC1, DNAJC10, DNAJC5, DNAJC7, DNAJC8, DNASE1L1, DPCD, DPM1, DPM2, DPY30, DPYSL3, DRAP1, DST, DSTN, DTD1, DUSP1, DUT, DYNC1I2, DYNC1LI2, DYNLL1, DYNLT1, DYNLT3, EAPP, EBPL, ECHS1, ECM1, ECM2, EEA1, EEF1A1, EEF1B2, EEF1D, EEF1G, EEF2, EFEMP2, EFR3A, EGR1, EHBP1L1, EIF1, EIF1AX, EIF1B, EIF2A, EIF2AK2, EIF2AK4, EIF2S2, EIF3A, EIF3D, EIF3E, EIF3F, EIF3G, EIF3H, EIF3I, EIF3J, EIF3L, EIF3M, EIF4A1, EIF4A2, EIF4A3, EIF4B, EIF4E, EIF4E2, EIF4EBP1, EIF4G2, EIF4G3, EIF4H, EIF5B, ELAVL1, ELF2, ELK3, ELOB, ELOC, ELOVL6, EMC2, EMC3, EMC7, EMG1, EMILIN1, EML4, EMP1, EMP3, ENAH, ENDOV, ENHO, ENO1, ENY2, EPAS1, EPB41L2, EPDR1, EPN1, EPRS1, EPS15, ERBB3, ERBIN, ERGIC2, ERGIC3, ERH, ERLEC1, ERO1A, ERP29, ERP44, ESD, ESM1, ESYT2, ETF1, ETFA, ETV1, EVA1B, EVI5, EXOC1, EXOC5, EXT1, EZR, F3, FAABTP, FABP3, FADS3, FAF2, FAM111A, FAM114A1, FAM114A2, FAM13C, FAM162A, FAM168B, FAM177A1, FAM204A, FAM32A, FAM3A, FAM3C, FAM89B, FARP1, FASN, FBLIM1, FBN1, FBXL5, FBXO22, FBXO30, FBXO32, FBXO39, FBXW11, FCGRT, FDFT1, FDPS, FDX1, FER, FERMT1, FERMT2, FGF2, FH, FHL1, FHL2, FHL3, FIBP, FILIP1L, FKBP10, FKBP14, FKBP2, FKBP3, FKBP7, FKBP8, FKBP9, FLAD1, FLII, FLNA, FLNB, FMOD, FN1, FNDC3A, FNDC3B, FNTA, FOLR2, FOS, FOXP1, FOXS1, FRZB, FSTL1, FSTL3, FTL, FUNDC1, FUNDC2, FXR1, G3BP1, G3BP2, G6PD, GADD45A, GADD45B, GADD45G, GALK1, GALK2, GALNT1, GAMT, GARIN5A, GARS1, GAS6, GATD1, GBE1, GCC2, GDI2, GET3, GFUS, GGCX, GGH, GGNBP2, GHITM, GINM1, GJA1, GLIPR1, GLIPR2, GLMP, GLRX3, GLS, GLT8D1, GLUD1, GNAI1, GNAI2, GNAI3, GNB1, GNB2, GNG10, GNPDA2, GNS, GOLGA7, GOLGB1, GOLIM4, GOLT1B, GORASP2, GPAA1, GPBP1, GPI, GPS1, GPS2, GPX1, GPX4, GPX8, GRB2, GRN, GRSF1, GSK3B, GSN, GSPT1, GSTM3, GSTO1, GTF2B, GTF2E2, GTF2H5, GTF2I, H2AJ, H2AZ1, H3-3A, HACD1, HACD2, HACD4, HADHA, HADHB, HBP1, HBQ1, HBS1L, HDAC2, HDAC7, HDGF, HDGFL3, HDIP1, HEBP1, HECTD1, HERPUD1, HERPUD2, HES1, HIF1A, HIGD1A, HIGD2A, HINT1, HK1, HM13, HMG20B, HMGB2, HMGCS1, HMGN3, HNRNPA1, HNRNPA2B1, HNRNPD, HNRNPDL, HNRNPH1, HNRNPH3, HNRNPK, HNRNPLL, HNRNPM, HNRNPR, HNRNPU, HOOK3, HP1BP3, HPS5, HRAS, HSBP1, HSD11B1L, HSD17B10, HSD17B4, HSD3B7, HSDL2, HSP90AB1, HSP90B1, HSPA4, HSPA5, HSPA8, HSPB1, HSPB6, HSPD1, HSPE1, HSPG2, HTRA1, HYI, HYPK, IAH1, IARS1, ICAM1, ID1, ID2, ID3, IDH1, IDH2, IDI1, IER3, IFI30, IFI44L, IFIH1, IFIT1, IFIT5, IFITM3, IFNGR2, IFT20, IGF2BP2, IGFBP2, IGFBP4, IGFBP7, IK, IKBIP, IL11, IL18, IL6ST, ILF2, ILK, IMMP1L, INHBA, INSIG1, IPO4, IPO5, IQGAP1, IRF3, IRF7, ISCU, ISG15, ISLR, ISM1, ITFG1, ITGA1, ITGA5, ITGA8, ITGAV, ITGB1, ITM2B, ITM2C, ITSN1, IVNS1ABP, JAG1, JAK1, JDP2, JKAMP, JMJD1C, JMJD8, JPT1, KANK2, KARS1, KCMF1, KCNAB3, KCTD10, KDELR2, KDELR3, KGD4, KIF1B, KIF1C, KIF2A, KIF5B, KIFAP3, KIN, KLF10, KLF3, KLF4, KLF6, KLF7, KLHDC2, KMT2E, KPNA4, KPNB1, KRAS, KRCC1, KRTCAP2, KTN1, LAMA4, LAMB1, LAMC1, LAMP1, LAMP2, LAMTOR1, LAMTOR2, LAMTOR3, LAMTOR5, LANCL1, LAP3, LAPTM4A, LARP1, LARS1, LASP1, LATS2, LDB1, LENG8, LEPROT, LEPROTL1, LGALS1, LGALS3, LGALS3BP, LGMN, LHFPL6, LIMA1, LIMCH1, LIMS2, LIN7C, LITAF, LLPH, LMAN1, LMAN2, LMNA, LMO7, LMOD1, LOX, LOXL1, LOXL2, LRCH3, LRP10, LRPAP1, LRRC42, LRRFIP1, LSAMP, LSM14A, LSM3, LSM7, LSM8, LTBP1, LTBP2, LUC7L3, LUM, LUZP1, LXN, LY96, LYPLA1, M6PR, MACF1, MAGED1, MAGOH, MAGOHB, MAGT1, MANF, MAP1A, MAP1B, MAP1LC3A, MAP1LC3B, MAP2K2, MAP2K3, MAP3K8, MAP4, MAP4K3, MAP4K4, MAP4K5, MAP7D1, MAPK1, MAPK12, MAPK1IP1L, MAPK6, MAPKAPK2, MAPRE1, MARCKS, MAT2A, MAT2B, MAX, MBD2, MBNL1, MCCC1, MCRIP1, MCUB, MDH1, MDH2, MDM2, MDM4, MEA1, MED13L, MED31, MED4, MED6, MED8, MEF2A, MESD, MESP2, METAP2, METTL9, MEX3D, MFAP1, MFAP4, MFAP5, MFF, MFGE8, MFRP, MGAT4A, MGMT, MGP, MGST1, MGST3, MICOS13, MICU2, MIEN1, MIER1, MIF, MIMS2, MISP3, MKKS, MLF2, MMADHC, MMD, MMP2, MMP23B, MOB1A, MOB4, MOCS2, MORF4L1, MORF4L2, MORN2, MPC2, MPDZ, MPHOSPH8, MRC2, MRPL11, MRPL13, MRPL15, MRPL17, MRPL18, MRPL2, MRPL20, MRPL22, MRPL24, MRPL27, MRPL3, MRPL33, MRPL36, MRPL37, MRPL38, MRPL40, MRPL42, MRPL43, MRPL51, MRPL52, MRPL55, MRPL57, MRPS10, MRPS12, MRPS15, MRPS18A, MRPS18B, MRPS18C, MRPS21, MRPS24, MRPS25, MRPS26, MRPS31, MRPS7, MSL3, MSMO1, MSN, MSRB3, MT-ATP6, MT-CO1, MT-CO2, MT-CO3, MT-CYB, MT-ND1, MT-ND2, MT-ND3, MT-ND4, MT-ND5, MT-ND6, MTCH1, MTDH, MTERF3, MTURN, MVB12A, MVD, MVP, MX1, MX2, MXD4, MXRA8, MYBL1, MYBPH, MYCBP2, MYDGF, MYH11, MYL12A, MYL6, MYL9, MYLK, MYO1C, MYO1D, MYO1E, MYO5A, MYOF, N4BP1, NAA20, NABP2, NAGK, NAMPT, NANS, NAP1L1, NAP1L4, NARS1, NAXE, NCK1, NCKAP1, NCOR2, NDFIP1, NDUFA1, NDUFA10, NDUFA11, NDUFA13, NDUFA2, NDUFA5, NDUFA8, NDUFA9, NDUFAB1, NDUFAF3, NDUFB10, NDUFB11, NDUFB2, NDUFB3, NDUFB4, NDUFB6, NDUFB7, NDUFB8, NDUFB9, NDUFC2, NDUFS2, NDUFS3, NDUFS4, NDUFS5, NDUFV1, NDUFV2, NECTIN3, NEDD1, NEDD8, NEDD9, NEK7, NELFE, NENF, NET1, NEXN, NFE2L2, NFIC, NFIL3, NFKBIA, NFKBIB, NFKBIZ, NFU1, NIBAN1, NIFK, NIN, NIPA2, NIPBL, NIPSNAP3A, NME1, NME2, NOL4L, NOL7, NONO, NOP10, NOP58, NOSIP, NOTCH2, NOVA1, NPC2, NPEPPS, NPM1, NPTN, NPY, NQO2, NR2F1, NR2F2, NRAS, NRBP1, NRG1, NRP2, NSA2, NSMCE1, NSRP1, NTAN1, NUB1, NUCKS1, NUCLEOLIN, NUDC, NUDT21, NUDT3, NUFIP2, NUP50, NUPR1, NUTF2, OAS2, OAZ1, OAZ2, OCIAD2, OGA, OLA1, OPTN, ORMDL2, OSBPL8, OSBPL9, OSTC, OSTF1, OTUB1, P3H1, P3H4, P4HA1, P4HA2, P4HB, PABPN1, PAFAH1B1, PAIP1, PAIP2, PAK2, PALLD, PALM2AKAP2, PAPOLA, PAPSS1, PAQR9, PARK7, PARP8, PARVA, PAWR, PBDC1, PBRM1, PCBD1, PCBP1, PCBP2, PCDH17, PCGF5, PCM1, PCMT1, PCMTD1, PCNP, PCOLCE, PCP4L1, PCSK1N, PCYT1A, PDAP1, PDCD10, PDCD5, PDCD6, PDE1A, PDHA1, PDIA3, PDIA4, PDIA6, PDK1, PDLIM1, PDLIM5, PDLIM7, PEA15, PEDS1, PEF1, PEG10, PELO, PET100, PFDN1, PFDN2, PFDN4, PFDN6, PFKL, PFN1, PFN2, PGAM1, PGAP2, PGD, PGK1, PGLS, PGP, PHB1, PHC2, PHF11, PHF20L1, PHF5A, PHGDH, PHLDA2, PHLDB1, PHLDB2, PHTF2, PHYH, PI4K2B, PICALM, PIGC, PIM1, PIN4, PITPNB, PJA2, PKDCC, PKN2, PLA2G4A, PLAC9, PLAU, PLAUR, PLD3, PLEC, PLEKHA3, PLEKHF1, PLEKHO1, PLK2, PLOD1, PLOD2, PLP2, PLPP1, PLS3, PLSCR1, PLSCR3, PLXDC2, PMAIP1, PMEPA1, PML, PMPCB, PNISR, PNN, PNO1, PNPLA2, PNRC1, PNRC2, POLB, POLE4, POLR1D, POLR1F, POLR2D, POLR2E, POLR2F, POLR2G, POLR2I, POMP, PON2, POP7, POSTN, PPA1, PPHLN1, PPIB, PPIC, PPIG, PPOX, PPP1CA, PPP1CB, PPP1CC, PPP1R12A, PPP1R14B, PPP1R18, PPP1R21, PPP1R35, PPP2CA, PPP2CB, PPP2R1A, PPP2R3C, PPP2R5E, PPP3CA, PPP4C, PPP4R2, PPP4R3A, PPP4R3B, PRDX1, PRDX2, PRDX3, PRDX4, PRDX5, PRELP, PRKAR1A, PRKCI, PRKCSH, PRMT1, PROS1, PRP4K, PRPF40A, PRPF6, PRR13, PRRC2C, PRRX1, PRRX2, PRXL2A, PSAP, PSAT1, PSMA1, PSMA3, PSMA4, PSMA5, PSMA6, PSMA7, PSMB1, PSMB2, PSMB3, PSMB4, PSMB7, PSMB8, PSMC1, PSMC2, PSMC3, PSMC4, PSMC5, PSMC6, PSMD1, PSMD13, PSMD14, PSMD2, PSMD4, PSMD6, PSMD7, PSMD8, PSME1, PSME2, PSMG4, PSPH, PTBP1, PTBP3, PTGES, PTGES3, PTGIS, PTGR3, PTGS2, PTOV1, PTP4A1, PTP4A2, PTPA, PTPN11, PTPN12, PTPN13, PTPN18, PTRH2, PTTG1IP, PUF60, PUM1, PUM2, PXK, PYCR1, PYGL, QARS1, QDPR, QKI, QRICH1, RAB10, RAB11A, RAB11B, RAB18, RAB1A, RAB1B, RAB34, RAB5A, RAB5C, RAB6A, RAB7A, RABAC1, RABEP1, RAC1, RAC3, RACK1, RAD21, RAD23A, RAD23B, RAI14, RALA, RALBP1, RALY, RAMP1, RANBP1, RAP1A, RAP1B, RARA, RARRES1, RARRES2, RARS1, RASA1, RASA3, RASAL2, RASSF3, RB1CC1, RBBP7, RBFOX2, RBM14, RBM25, RBM39, RBM42, RBM5, RBM8A, RBMS1, RBMS2, RBMS3, RBPJ, RBPMS, RBX1, RCAN2, RCN2, RDX, REEP3, REEP5, RELA, REM1, RER1, REX1BD, REXO2, RFC1, RFESD, RFK, RFNG, RFXANK, RHBDF1, RHEB, RHOA, RHOB, RHOD, RIDA, RIOK3, RLBP1, RNASE4, RND3, RNF10, RNF11, RNF13, RNF146, RNF181, RNF19A, RNF7, RNFT1, RNH1, RNMT, RNPEP, RNPS1, ROBO1, ROCK1, ROCK2, ROMO1, RPA3, RPL10, RPL11, RPL15, RPL17-C18orf32, RPL18, RPL18A, RPL19, RPL21, RPL22, RPL22L1, RPL23, RPL24, RPL26, RPL26L1, RPL27, RPL27A, RPL28, RPL29, RPL3, RPL30, RPL31, RPL32, RPL34, RPL35, RPL36A-HNRNPH2, RPL36AL, RPL37, RPL37A, RPL38, RPL39, RPL4, RPL5, RPL6, RPL7, RPL7L1, RPL8, RPLP0, RPLP2, RPN1, RPS11, RPS12, RPS13, RPS15, RPS16, RPS17, RPS18, RPS2, RPS20, RPS21, RPS23, RPS25, RPS27A, RPS28, RPS3A, RPS4X, RPS5, RPS6, RPS8, RPS9, RPSA, RRAGC, RRAS, RRBP1, RSF1, RSL1D1, RSL24D1, RSRC1, RSRC2, RSU1, RTF1, RTN4, RTRAF, RWDD1, RYK, S100A10, S100A11, S100A2, S100A4, S100A6, SAMD4A, SAP18, SAP30, SAR1A, SAR1B, SARAF, SARS1, SASH1, SAT1, SCAF11, SCAMP1, SCAND1, SCARB2, SCD, SCFD1, SCOC, SCP2, SDC2, SDCBP, SDF2, SDF4, SDHB, SDHC, SDHD, SEC11A, SEC11C, SEC13, SEC22B, SEC23A, SEC24D, SEC31A, SEC61A1, SEC61B, SEC61G, SEC62, SEC63, SELENOF, SELENOH, SELENOM, SELENOS, SELENOT, SELENOW, SEMA3C, SEPTIN11, SEPTIN2, SEPTIN7, SERBP1, SERF2, SERINC1, SERINC3, SERP1, SERPINB6, SERPINE1, SERPINE2, SERPINH1, SERTAD1, SERTAD3, SF3A3, SF3B1, SF3B2, SF3B6, SFPQ, SFRP1, SFRP2, SFRP4, SFT2D1, SGCE, SH3BGR, SH3BGRL3, SH3GLB1, SHISA4, SHISA5, SHOC2, SIX3, SKA2, SKIC3, SKIC8, SKIL, SKP1, SLC10A3, SLC16A3, SLC25A1, SLC25A17, SLC25A3, SLC25A4, SLC25A5, SLC33A2, SLC38A2, SLC39A1, SLC39A7, SLC3A2, SLC40A1, SLC71A2, SLIRP, SLK, SLMAP, SLU7, SMAD7, SMAD9, SMAP1, SMAP2, SMARCA4, SMARCA5, SMARCD3, SMARCE1, SMC1A, SMC2, SMC3, SMC6, SMCHD1, SMDT1, SMIM15, SMIM19, SMIM7, SMS, SMTN, SNF8, SNRNP25, SNRNP70, SNRPC, SNRPD1, SNRPD2, SNRPE, SNRPF, SNTB2, SNU13, SNW1, SNX14, SNX18, SNX2, SNX3, SNX6, SNX9, SOD1, SOD2, SON, SP110, SPAG8, SPAG9, SPARC, SPATS2L, SPCS1, SPCS2, SPCS3, SPON2, SPPL2A, SPTBN1, SQLE, SQSTM1, SRGAP1, SRI, SRP14, SRP19, SRP72, SRP9, SRPK1, SRPRA, SRRM1, SRRM2, SRSF10, SRSF11, SRSF3, SRSF4, SRSF6, SRSF7, SRXN1, SS18L2, SSB, SSPN, SSR1, SSR2, SSR3, SSR4, SSRP1, ST13, ST6GALNAC4, ST8SIA1, STARD4, STAT1, STEAP1, STK17A, STK25, STK38L, STOM, STOML2, STPG4, STRAP, STRN3, STT3B, STUB1, STX11, STX12, STX8, SUCLG1, SUCLG2, SUGT1, SUMF1, SUMO1, SUMO2, SUPT4H1, SURF1, SURF4, SVEP1, SWI5, SYAP1, SYF2, SYNCRIP, SYNPO2, SYPL1, SYS1, SZRD1, TAB2, TAF10, TAF1D, TAGLN, TALDO1, TARS1, TAX1BP1, TAX1BP3, TBC1D20, TBC1D9B, TBCA, TCEA1, TCEA2, TCEA3, TCF25, TCP1, TEAD1, TENT5A, TERF2IP, TFG, TFPI2, TGFB2, TGFBR2, TGIF1, TGIF2-RAB5IF, THBS1, THOC2, THOC7, THRAP3, THYN1, TIAL1, TIMM10, TIMM17B, TIMM8B, TIMP1, TIPARP, TJP1, TKT, TLE5, TLN1, TM2D1, TM9SF2, TM9SF3, TMA7, TMBIM6, TMCO1, TMED10, TMED3, TMED4, TMED5, TMED7, TMEM106B, TMEM106C, TMEM11, TMEM126B, TMEM129, TMEM147, TMEM14A, TMEM160, TMEM165, TMEM200A, TMEM205, TMEM208, TMEM223, TMEM243, TMEM248, TMEM263, TMEM41B, TMEM45A, TMEM47, TMEM50A, TMEM50B, TMEM59, TMEM59L, TMEM60, TMEM70, TMEM98, TMEM9B, TMSB10, TMSB4X, TNC, TNFSF12, TNIP1, TNPO1, TNS1, TOB2, TOMM20, TOMM7, TOP1, TOPORS, TOR1AIP2, TP53INP1, TPD52L2, TPI1, TPM1, TPM3, TPM4, TPP1, TPR, TPRG1L, TPT1, TRA2B, TRAM1, TRAPPC3, TRAPPC4, TRAPPC5, TRIM22, TRIM25, TRIM28, TRIM8, TRIP11, TRIP12, TRIP6, TRIR, TRMT112, TSEN34, TSKU, TSLIG3A, TSPAN3, TSPAN31, TSPAN6, TSPO, TSR3, TTC14, TTC3, TTLL7, TUBA1B, TUBB, TUBB2B, TUBB6, TUSC3, TXNDC15, TXNDC17, TXNDC5, TXNDC9, TXNIP, TXNL1, TXNL4A, TXNRD1, U2SURP, UAP1, UBA1, UBAP2, UBAP2L, UBB, UBC, UBE2A, UBE2B, UBE2D2, UBE2D3, UBE2H, UBE2K, UBE2L6, UBE2M, UBE2NL, UBE2R2, UBE2S, UBE2V1, UBE2W, UBE3A, UBL5, UBQLN1, UBXN1, UBXN4, UBXN6, UCHL1, UCHL3, UCHL5, UCK2, UFC1, UGP2, UNC50, UQCC3, UQCR10, UQCRC1, UQCRC2, UQCRFS1, UQCRQ, UROD, USO1, USP14, USP15, USP16, USP18, USP53, USP8, USP9X, UTP6, UTRN, VAMP5, VAPA, VASN, VASP, VAT1, VBP1, VCAN, VCL, VCP, VDAC1, VDAC2, VDAC3, VEGFC, VEZF1, VGLL3, VIM, VKORC1, VKORC1L1, VLDLR, VMP1, VPS25, VPS26A, VPS28, VPS29, VPS35, VPS36, VPS4B, VPS51, VSTM4, VTI1B, WAC, WARS1, WASF2, WASHC3, WASHC4, WASL, WBP1L, WBP4, WDR1, WDR45, WDR5, WDR83OS, WFDC1, WNT5B, WSB1, WTAP, WWTR1, XBP1, XPO1, XPO4, XRN2, XTBD1, YAP1, YBX1, YBX3, YIF1A, YIPF2, YIPF3, YIPF4, YIPF5, YKT6, YPEL3, YTHDF2, YWHAB, YWHAH, YWHAQ, YWHAZ, YY1, ZBTB1, ZC2HC1A, ZC3H15, ZCCHC17, ZCCHC24, ZCRB1, ZDHHC20, ZEB2, ZER1, ZFAND5, ZFAND6, ZFP36, ZFP36L1, ZFPL1, ZFR, ZMAT3, ZMAT5, ZMYND11, ZNF277, ZNF511, ZNF622, ZNF664, ZNFX1, ZNHIT1, ZNHIT6, ZRANB2, ZYX

Column: 441_2024_3933_MOESM1_ESM.xlsx-LVSC_RPL30_C2-Genes
Genes (1885): ABHD17A, ACADM, ACAP2, ACAT1, ACAT2, ACBD3, ACBD6, ACIN1, ACKR3, ACLY, ACOT13, ACP4, ACSL4, ACTA2, ACTB, ACTG1, ACTG2, ACTN1, ACTN4, ACTR10, ACTR2, ACTR3, ACYP1, ADAM19, ADAM9, ADH5, ADI1, ADM, ADRM1, AEBP1, AEBP2, AFAP1, AGTR1, AHR, AIMP1, AKAP9, AKR1A1, ALDOA, ALKAL1, ALYREF, AMOTL2, ANAPC13, ANAPC15, ANKFY1, ANKHD1, ANKRD1, ANKRD12, ANKRD13A, ANKRD39, ANTKMT, ANXA1, ANXA2, ANXA5, ANXA6, ANXA7, AOPEP, AP1S1, AP1S2, AP2B1, AP2M1, AP2S1, AP3S1, APBB3, APC, APIP, APLP2, APP, APPL1, APRT, ARCN1, ARF1, ARF4, ARF5, ARF6, ARFGAP3, ARFIP1, ARGLU1, ARHGAP1, ARHGAP29, ARHGAP5, ARHGDIA, ARHGEF2, ARID4A, ARID4B, ARID5B, ARL1, ARL3, ARL6IP4, ARL6IP5, ARL8B, ARMC10, ARNT, ARPC1B, ARPC2, ARPC3, ARPC4, ARPC5, ASCC3, ASH1L, ASNS, ASPDH, ASPH, ASRGL1, ATF3, ATF4, ATG3, ATP2B4, ATP5F1A, ATP5F1C, ATP5F1D, ATP5IF1, ATP5MC1, ATP5MC2, ATP5MC3, ATP5ME, ATP5MG, ATP5MK, ATP5PB, ATP5PF, ATP5PO, ATP6AP2, ATP6V0B, ATP6V1E1, ATP6V1F, ATP6V1G1, ATRX, ATXN10, AUP1, AURKAIP1, AXL, B2M, B9D1, BACH1, BAD, BAG1, BAZ1A, BBX, BCAP29, BCAT2, BCCIP, BCKDK, BCL7C, BCLAF1, BECN1, BET1, BGN, BHLHE40, BICC1, BIRC2, BLVRB, BNIP3, BNIP3L, BOD1L1, BOK, BPTF, BRD2, BRD4, BRD7, BRD9, BRI3, BRWD1, BST2, BTF3, BTF3L4, BTG3, BUD23, BUD31, BZW1, BZW2, C11orf58, C12orf57, C15orf40, C18orf21, C19orf53, C1QBP, C1QTNF1, C1orf122, C1orf198, C1orf21, C1orf53, C21orf91, C5orf24, C6orf62, C9orf78, CACYBP, CALCOCO2, CALD1, CALM1, CALM3, CALR, CALU, CAMK2D, CAMTA2, CANX, CAP1, CAPG, CAPN2, CAPNS1, CAPRIN1, CAPZA1, CAPZA2, CAPZB, CARHSP1, CARS1, CASP3, CASP6, CAST, CAV2, CAVIN1, CAVIN3, CBX3, CBX5, CCAR1, CCDC124, CCDC142, CCDC25, CCDC34, CCDC50, CCDC59, CCDC80, CCDC9, CCDC90B, CCL2, CCL5, CCM2, CCN1, CCN2, CCN3, CCNB1IP1, CCND1, CCND2, CCND3, CCNG1, CCNI, CCNL1, CCNL2, CCPG1, CCSER2, CCT3, CCT4, CCT5, CCT6A, CCT7, CCT8, CD151, CD164, CD44, CD47, CD63, CD79A, CD81, CD9, CDC34, CDC37, CDC42, CDC42BPA, CDC42EP3, CDC42EP5, CDC50A, CDC5L, CDH11, CDH2, CDK2AP1, CDKN1A, CDV3, CEBPB, CEP170, CERCAM, CETN3, CFAP298-TCP10L, CFAP36, CFAP69, CFDP1, CFL1, CFL2, CGGBP1, CHCHD1, CHD1, CHIC2, CHID1, CHLSN, CHMP2A, CHMP4B, CHRAC1, CHRDL1, CIAO2B, CIB1, CIRSR, CISD2, CISD3, CITED2, CLDN1, CLDND1, CLEC11A, CLEC14A, CLIC4, CLINT1, CLIP1, CLTA, CLTB, CLTC, CLU, CMAS, CMC1, CMPK1, CNBP, CNEP1R1, CNIH1, CNIH4, CNN1, CNN2, CNN3, COL14A1, COL15A1, COL1A1, COL1A2, COL3A1, COL4A2, COL5A1, COL5A2, COL6A1, COL8A1, COMMD2, COMMD4, COMT, COPA, COPB1, COPB2, COPG1, COPS2, COPS3, COPS4, COPS5, COPS6, COPZ2, CORO1B, COX20, COX4I1, COX4I2, COX5A, COX5B, COX6A1, COX7A1, COX7A2, COX7A2L, COX7B, COX7C, COX8A, COXFA4, CPNE1, CPNE3, CREB3, CREB3L1, CRIM1, CRK, CRLF1, CRTAP, CRYAB, CS, CSDE1, CSNK1A1, CSNK1D, CSNK2A2, CSRP1, CSRP2, CST3, CSTB, CTBP1, CTDNEP1, CTDSP2, CTNNA1, CTNNB1, CTSA, CTSB, CTSD, CTSF, CTSH, CTSV, CTTN, CUEDC2, CUL1, CUL3, CUTA, CUX1, CWC15, CXCL2, CXXC5, CYB5A, CYBA, CYBRD1, CYC1, CYCS, CYP1B1, CYP20A1, CYP51A1, CZIB, DAB2, DAG1, DARS1, DAZAP1, DBI, DBN1, DBNDD2, DCAF7, DCBLD2, DCN, DCTN2, DCTN3, DCTN6, DCXR, DDAH1, DDAH2, DDIT4, DDOST, DDRGK1, DDX1, DDX17, DDX21, DDX24, DDX3X, DDX46, DDX5, DDX6, DEAF1, DEGS1, DEK, DENND2B, DENND2C, DENR, DERL1, DERL2, DES, DHDH, DHX36, DHX9, DIABLO, DIAPH2, DKK3, DLD, DLGAP4, DNAJA1, DNAJA2, DNAJB4, DNAJB6, DNAJC1, DNAJC10, DNAJC5, DNAJC7, DNAJC8, DNASE1L1, DPCD, DPM1, DPY30, DPYSL3, DRAP1, DST, DSTN, DTD1, DUSP1, DUT, DYNC1I2, DYNC1LI1, DYNC1LI2, DYNLL1, DYNLT1, DYNLT3, EAPP, ECHS1, ECM1, ECM2, EEA1, EEF1A1, EEF1B2, EEF1D, EEF1G, EEF2, EFEMP2, EFR3A, EGR1, EHBP1L1, EHD1, EIF1, EIF1AX, EIF1B, EIF2A, EIF2AK2, EIF2S2, EIF3A, EIF3D, EIF3E, EIF3F, EIF3G, EIF3H, EIF3I, EIF3J, EIF3L, EIF3M, EIF4A1, EIF4A2, EIF4A3, EIF4B, EIF4E, EIF4E2, EIF4EBP1, EIF4G2, EIF4G3, EIF4H, EIF5B, ELAVL1, ELK3, ELOB, ELOC, ELOVL6, EMC2, EMC3, EMC7, EMG1, EMILIN1, EMP1, EMP3, ENAH, ENHO, ENO1, ENY2, EPAS1, EPB41L2, EPRS1, EPS15, EPSTI1, ERBB3, ERBIN, ERG28, ERGIC3, ERH, ERLEC1, ERO1A, ERP29, ERP44, ESD, ESM1, ETF1, ETFA, ETV1, EVA1B, EVI5, EZR, F3, FAABTP, FABP3, FADS2, FADS3, FAM111A, FAM114A1, FAM13C, FAM162A, FAM177A1, FAM204A, FAM32A, FAM3A, FAM3C, FAM89B, FAP, FARP1, FASN, FBL, FBLIM1, FBN1, FBXO22, FBXO32, FBXO39, FCGRT, FDFT1, FDPS, FDX1, FER, FERMT2, FGF2, FH, FHL1, FHL2, FHL3, FIBP, FILIP1L, FKBP10, FKBP14, FKBP2, FKBP3, FKBP7, FKBP8, FKBP9, FLAD1, FLII, FLNA, FLNB, FLOT1, FMOD, FN1, FNDC3A, FNDC3B, FOLR2, FOS, FOXP1, FOXS1, FSTL1, FSTL3, FTL, FUNDC1, FUNDC2, FUS, FXR1, FYN, G3BP1, G3BP2, G6PD, GADD45A, GADD45B, GADD45G, GALK1, GALK2, GALNT1, GAMT, GARIN5A, GARS1, GATD1, GDI2, GET3, GFUS, GGCX, GGH, GGNBP2, GHITM, GINM1, GJA1, GLIPR2, GLMP, GLRX3, GLS, GLT8D1, GLUD1, GMPS, GNAI1, GNAI2, GNAI3, GNB1, GNB2, GNG10, GOLGA7, GOLGB1, GOLIM4, GOLT1B, GORASP2, GPAA1, GPI, GPS2, GPX1, GPX4, GPX8, GRB2, GRN, GSK3B, GSN, GSPT1, GSTM3, GSTO1, GTF2B, GTF2E2, GTF2H5, H2AJ, H2AZ1, H3-3A, HACD1, HACD2, HACD4, HADHB, HBP1, HBQ1, HDAC2, HDGF, HDGFL3, HEBP1, HECTD1, HERC5, HERPUD1, HERPUD2, HES1, HIF1A, HIGD1A, HIGD2A, HINT1, HK1, HM13, HMG20B, HMGB2, HMGCS1, HMGN3, HNRNPA1, HNRNPA2B1, HNRNPD, HNRNPDL, HNRNPH1, HNRNPH3, HNRNPK, HNRNPM, HNRNPR, HNRNPU, HOOK3, HP1BP3, HPS5, HRAS, HSBP1, HSD11B1L, HSD17B10, HSD17B7, HSD3B7, HSP90AB1, HSP90B1, HSPA4, HSPA5, HSPA8, HSPB1, HSPB6, HSPD1, HSPE1, HSPG2, HTRA1, HYPK, IAH1, IARS1, ICAM1, ID2, ID3, IDH1, IDH2, IDI1, IER3, IFI30, IFI44L, IFIT1, IFIT5, IFITM3, IFNGR2, IFT20, IGF2BP2, IGFBP2, IGFBP4, IGFBP7, IK, IKBIP, IL6ST, ILF2, ILK, IMP4, INHBA, INSIG1, IPO4, IPO5, IQGAP1, IRF3, IRF7, ISCU, ISG15, ISLR, ITGA5, ITGA8, ITGAV, ITGB1, ITM2B, ITM2C, JAG1, JAK1, JDP2, JMJD1C, JMJD8, JPT1, KANK2, KARS1, KCMF1, KCNAB3, KDELR2, KDELR3, KGD4, KIF1C, KIF2A, KIF5B, KIFAP3, KIN, KLF4, KLF6, KLF7, KLHDC2, KMT2E, KPNA4, KPNB1, KRAS, KRTCAP2, KTN1, LAMA4, LAMB1, LAMC1, LAMP1, LAMP2, LAMTOR1, LAMTOR2, LAMTOR3, LAMTOR5, LAP3, LAPTM4A, LARP1, LASP1, LENG8, LEPROT, LEPROTL1, LGALS1, LGALS3, LGALS3BP, LGMN, LHFPL6, LIMA1, LIMCH1, LIMS2, LITAF, LLPH, LMAN1, LMAN2, LMNA, LMOD1, LOX, LOXL1, LOXL2, LRP10, LRPAP1, LRRFIP1, LSAMP, LSM14A, LSM7, LSM8, LTBP1, LTBP2, LUC7L3, LUM, LUZP1, LXN, LY96, M6PR, MACF1, MACROH2A1, MAGED1, MAGOH, MAGOHB, MAGT1, MANF, MAP1A, MAP1B, MAP1LC3A, MAP1LC3B, MAP2K2, MAP2K3, MAP3K8, MAP4, MAP4K4, MAP4K5, MAP7D1, MAPK12, MAPK1IP1L, MAPKAPK2, MAPRE1, MARCKS, MAT2A, MAT2B, MAX, MBD2, MBNL1, MCCC1, MCRIP1, MCUB, MDH1, MDH2, MEA1, MED13L, MED31, MED4, MED8, MEF2A, MESD, MESP2, METAP2, METTL9, MEX3D, MFAP1, MFAP4, MFAP5, MFF, MFGE8, MFRP, MGAT4A, MGMT, MGP, MGST1, MGST3, MICOS13, MICU2, MIEN1, MIER1, MIF, MIMS2, MISP3, MKKS, MLF2, MMAB, MMADHC, MMD, MMP2, MMP23B, MOB4, MORF4L1, MORF4L2, MORN2, MPC2, MPHOSPH8, MRC2, MRPL11, MRPL13, MRPL17, MRPL18, MRPL2, MRPL20, MRPL22, MRPL24, MRPL3, MRPL33, MRPL37, MRPL38, MRPL40, MRPL43, MRPL51, MRPL52, MRPL55, MRPL57, MRPS10, MRPS15, MRPS18A, MRPS18B, MRPS18C, MRPS21, MRPS24, MRPS26, MRPS7, MSL3, MSMO1, MSN, MSRB3, MT-ATP6, MT-CO1, MT-CO2, MT-CO3, MT-CYB, MT-ND1, MT-ND2, MT-ND3, MT-ND4, MT-ND5, MT-ND6, MTCH1, MTDH, MTERF3, MTURN, MVB12A, MVD, MVP, MX1, MX2, MXRA8, MYBPH, MYCBP2, MYDGF, MYH11, MYL12A, MYL6, MYL9, MYLK, MYO1C, MYO1D, MYO5A, MYOF, NAA20, NABP2, NAGK, NAMPT, NANS, NAP1L1, NAP1L4, NARS1, NAXE, NCK1, NCKAP1, NDFIP1, NDUFA1, NDUFA10, NDUFA11, NDUFA13, NDUFA2, NDUFA5, NDUFA8, NDUFA9, NDUFAB1, NDUFAF3, NDUFB10, NDUFB11, NDUFB2, NDUFB3, NDUFB4, NDUFB6, NDUFB7, NDUFB8, NDUFB9, NDUFC2, NDUFS2, NDUFS3, NDUFS4, NDUFS5, NDUFV1, NDUFV2, NECTIN3, NEDD8, NEDD9, NELFE, NENF, NET1, NEXN, NFE2L2, NFIC, NFKBIA, NFKBIB, NFKBIZ, NFU1, NIBAN1, NIFK, NIN, NIPSNAP3A, NME1, NME2, NOL4L, NOL7, NONO, NOP10, NOP53, NOP58, NOSIP, NOTCH2, NOVA1, NPC2, NPEPPS, NPM1, NPTN, NPY, NQO2, NR2F2, NRAS, NRBP1, NRG1, NSA2, NSDHL, NSMCE1, NTAN1, NUB1, NUCKS1, NUCLEOLIN, NUDC, NUDT21, NUDT3, NUFIP2, NUP50, NUPR1, NUTF2, OAS2, OAZ1, OAZ2, OLA1, OLFML3, OPTN, OSBPL9, OSTC, OSTF1, OTUB1, OXA1L, P3H1, P4HA1, P4HA2, P4HB, PABPN1, PAFAH1B1, PAIP1, PAIP2, PAK2, PALLD, PAPOLA, PAPSS1, PARK7, PARVA, PAWR, PBDC1, PCBD1, PCBP1, PCBP2, PCDH17, PCGF5, PCM1, PCMT1, PCNP, PCOLCE, PCP4L1, PCSK1N, PCYT1A, PDAP1, PDCD10, PDCD5, PDCD6, PDHA1, PDIA3, PDIA4, PDIA6, PDK1, PDLIM1, PDLIM5, PDLIM7, PEA15, PEDS1, PEF1, PEG10, PELO, PET100, PFDN1, PFDN2, PFDN4, PFDN6, PFKL, PFN1, PFN2, PGAM1, PGD, PGK1, PGLS, PGP, PHB1, PHF11, PHF20L1, PHF5A, PHGDH, PHLDA2, PHLDB2, PHYH, PI4K2B, PIGC, PIM1, PIN4, PITPNB, PJA2, PKDCC, PLA2G4A, PLAC9, PLAU, PLAUR, PLEC, PLEKHF1, PLEKHO1, PLK2, PLOD1, PLOD2, PLP2, PLPP1, PLS3, PLSCR1, PLSCR3, PLXDC2, PMAIP1, PMEPA1, PML, PMPCB, PNISR, PNN, PNO1, PNRC1, PNRC2, POLB, POLE4, POLR1D, POLR1F, POLR2D, POLR2E, POLR2F, POLR2G, POLR2I, POMP, PON2, POP7, POSTN, PPA1, PPIB, PPIC, PPIG, PPOX, PPP1CA, PPP1CB, PPP1CC, PPP1R12A, PPP1R14B, PPP1R15A, PPP1R18, PPP1R21, PPP1R35, PPP2CA, PPP2CB, PPP2R1A, PPP2R5E, PPP4C, PPP4R2, PPP4R3B, PRDX1, PRDX2, PRDX3, PRDX4, PRDX5, PRELP, PRKAR1A, PRKCSH, PRMT1, PROS1, PRP4K, PRPF40A, PRPF6, PRR13, PRRC2C, PRRX1, PRRX2, PRXL2A, PSAP, PSAT1, PSIP1, PSMA1, PSMA3, PSMA4, PSMA5, PSMA6, PSMA7, PSMB1, PSMB10, PSMB2, PSMB3, PSMB4, PSMB7, PSMB8, PSMC1, PSMC2, PSMC3, PSMC4, PSMC5, PSMC6, PSMD1, PSMD13, PSMD14, PSMD2, PSMD4, PSMD6, PSMD7, PSMD8, PSME1, PSME2, PSMG4, PSPH, PTBP1, PTBP3, PTGES, PTGES3, PTGR3, PTGS2, PTOV1, PTP4A1, PTP4A2, PTPA, PTPN11, PTPN12, PTPN13, PTPN18, PTRH2, PTTG1IP, PUF60, PXK, PYCR1, QARS1, QDPR, QKI, QRICH1, RAB10, RAB11A, RAB11B, RAB18, RAB1A, RAB1B, RAB34, RAB5A, RAB5C, RAB6A, RAB7A, RABAC1, RABEP1, RAC1, RAC3, RACK1, RAD23B, RAI14, RALA, RALBP1, RALY, RAMP1, RANBP1, RAP1A, RAP1B, RARRES1, RARRES2, RARS1, RASA1, RASA3, RASAL2, RB1CC1, RBBP7, RBFOX2, RBM14, RBM25, RBM39, RBM42, RBM8A, RBMS1, RBMS3, RBPJ, RBPMS, RBX1, RCAN2, RCN2, RDX, REEP3, REEP5, REM1, RER1, REX1BD, REXO2, RFESD, RFK, RFNG, RFXANK, RHBDF1, RHEB, RHOA, RHOB, RHOD, RIDA, RIOK3, RNASE4, RNF10, RNF11, RNF13, RNF146, RNF181, RNF7, RNFT1, RNH1, RNMT, RNPEP, RNPS1, ROBO1, ROCK1, ROMO1, RPA3, RPL10, RPL11, RPL15, RPL17-C18orf32, RPL18, RPL18A, RPL19, RPL21, RPL22, RPL22L1, RPL23, RPL24, RPL26, RPL26L1, RPL27, RPL27A, RPL28, RPL29, RPL3, RPL30, RPL31, RPL32, RPL34, RPL35, RPL36A-HNRNPH2, RPL36AL, RPL37, RPL37A, RPL38, RPL39, RPL4, RPL5, RPL6, RPL7, RPL7L1, RPL8, RPLP0, RPLP2, RPN1, RPS11, RPS12, RPS13, RPS15, RPS16, RPS17, RPS18, RPS2, RPS20, RPS21, RPS23, RPS25, RPS27A, RPS28, RPS3A, RPS4X, RPS5, RPS6, RPS8, RPS9, RPSA, RRAGC, RRAS, RRBP1, RSL1D1, RSL24D1, RSRC2, RSU1, RTF1, RTN4, RTRAF, RWDD1, RYK, S100A10, S100A11, S100A4, S100A6, SAP18, SAP30, SAR1A, SARS1, SASH1, SAT1, SCAF11, SCAND1, SCARB2, SCD, SCP2, SDC2, SDCBP, SDF2, SDF4, SDHB, SDHC, SDHD, SEC11A, SEC13, SEC22B, SEC23A, SEC24D, SEC31A, SEC61A1, SEC61B, SEC61G, SEC62, SEC63, SELENOF, SELENOH, SELENOM, SELENOS, SELENOT, SELENOW, SEMA3C, SEPTIN11, SEPTIN2, SEPTIN7, SERBP1, SERF2, SERINC3, SERP1, SERPINB6, SERPINE1, SERPINE2, SERPINH1, SERTAD1, SF3A3, SF3B1, SF3B2, SF3B6, SFPQ, SFRP1, SFRP2, SFRP4, SFT2D1, SGCE, SH3BGR, SH3BGRL3, SH3GLB1, SHISA4, SHISA5, SHMT2, SIX3, SKA2, SKIC8, SKIL, SKP1, SLC10A3, SLC16A3, SLC1A5, SLC25A1, SLC25A17, SLC25A3, SLC25A4, SLC25A5, SLC33A2, SLC38A2, SLC3A2, SLC40A1, SLC71A2, SLIRP, SLK, SLMAP, SMAD9, SMAP1, SMAP2, SMARCA5, SMARCD3, SMARCE1, SMC1A, SMC3, SMC6, SMCHD1, SMDT1, SMIM15, SMIM19, SMTN, SNF8, SNRNP25, SNRNP70, SNRPC, SNRPD1, SNRPD2, SNRPE, SNRPF, SNTB2, SNU13, SNW1, SNX14, SNX18, SNX2, SNX3, SNX6, SNX9, SOD1, SOD2, SON, SP110, SPAG8, SPAG9, SPARC, SPATS2L, SPCS1, SPCS2, SPCS3, SPON2, SPTBN1, SQLE, SQSTM1, SREK1IP1, SRGAP1, SRI, SRP14, SRP19, SRP72, SRP9, SRPK1, SRPRA, SRRM1, SRRM2, SRSF10, SRSF11, SRSF3, SRSF4, SRSF6, SRSF7, SSB, SSPN, SSR1, SSR2, SSR3, SSR4, SSRP1, ST13, ST6GALNAC4, ST8SIA1, STARD4, STAT1, STEAP1, STK17A, STK38L, STOM, STOML2, STPG4, STRAP, STRN3, STUB1, STX11, STX12, STX8, SUCLG1, SUCLG2, SUGT1, SUMF1, SUMO1, SUMO2, SUPT4H1, SURF4, SVEP1, SWI5, SYAP1, SYF2, SYNCRIP, SYNPO2, SYPL1, SYS1, SZRD1, TAF10, TAF1D, TAGLN, TALDO1, TARS1, TAX1BP1, TAX1BP3, TBC1D20, TBC1D9B, TBCA, TCEA1, TCEA2, TCEA3, TCF25, TCP1, TEAD1, TENT5A, TERF2IP, TFG, TFPI2, TGIF1, TGIF2-RAB5IF, THBS1, THOC2, THOC7, THRAP3, THYN1, TIAL1, TIMM10, TIMM17B, TIMM8B, TIMP1, TIPARP, TJP1, TKT, TLE5, TLN1, TM2D1, TM9SF2, TM9SF3, TMA7, TMBIM6, TMCO1, TMED10, TMED3, TMED4, TMED5, TMED7, TMEM106B, TMEM106C, TMEM11, TMEM126B, TMEM129, TMEM147, TMEM160, TMEM165, TMEM200A, TMEM205, TMEM208, TMEM223, TMEM248, TMEM263, TMEM45A, TMEM47, TMEM50A, TMEM50B, TMEM59, TMEM59L, TMEM60, TMEM70, TMEM98, TMEM9B, TMSB10, TMSB4X, TNC, TNFSF12, TNIP1, TNS1, TOB2, TOMM20, TOMM7, TOP1, TOPORS, TPD52L2, TPI1, TPM1, TPM3, TPM4, TPP1, TPR, TPRG1L, TPT1, TRA2B, TRAM1, TRAPPC3, TRAPPC4, TRAPPC5, TRIM22, TRIM25, TRIM8, TRIR, TRMT112, TSKU, TSLIG3A, TSPAN3, TSPAN31, TSPAN6, TSPO, TSR3, TTC3, TTLL7, TUBA1B, TUBB, TUBB2B, TUBB6, TUSC3, TXNDC15, TXNDC17, TXNDC5, TXNDC9, TXNIP, TXNL1, TXNL4A, TXNRD1, U2SURP, UAP1, UBAP2, UBAP2L, UBB, UBC, UBE2A, UBE2B, UBE2D2, UBE2D3, UBE2H, UBE2K, UBE2L6, UBE2M, UBE2NL, UBE2S, UBE2V1, UBL5, UBXN1, UBXN4, UBXN6, UCHL1, UCHL5, UFC1, UGP2, UNC50, UQCC3, UQCR10, UQCRC1, UQCRC2, UQCRFS1, UQCRQ, UROD, USO1, USP14, USP16, USP18, USP53, USP8, UTP11, UTRN, VAMP5, VAPA, VASN, VASP, VAT1, VBP1, VCL, VCP, VDAC1, VDAC2, VDAC3, VEGFC, VGLL3, VIM, VKORC1, VLDLR, VMP1, VPS25, VPS26A, VPS28, VPS29, VPS35, VPS36, VPS4B, VPS51, VSTM4, VTI1B, WARS1, WASF2, WASHC3, WASL, WBP4, WDR1, WDR45, WDR83OS, WFDC1, WNT5B, WSB1, WTAP, WWTR1, XBP1, XPO4, XRN2, XTBD1, YAP1, YBX1, YBX3, YIF1A, YIPF2, YIPF3, YIPF4, YIPF5, YKT6, YPEL3, YTHDF2, YWHAB, YWHAH, YWHAQ, YWHAZ, YY1, ZBTB1, ZC2HC1A, ZC3H15, ZCCHC17, ZCCHC24, ZCRB1, ZDHHC20, ZEB2, ZFAND5, ZFAND6, ZFP36, ZFP36L1, ZFPL1, ZMAT3, ZMYND11, ZNF277, ZNF511, ZNF512B, ZNFX1, ZNHIT1, ZNHIT6, ZRANB2, ZYX
